Gene lists read by software from the paper's tables and supplementary files (Rummagene). Names were converted to human gene symbols, whatever the organism studied; row order is not kept.

Genes (13): GALNT7, GALNT3, GALNT11, GALNT1, GALNT5, GALNT4, GALNT14, GALNT2, GALNT17, GALNT10, GALNT6, GALNT8, GALNT12
Column: v1.xml-Table_1-Common_name

Paper: PMC2751810
